Gene lists read by software from the paper's tables and supplementary files (Rummagene). Names were converted to human gene symbols, whatever the organism studied; row order is not kept.

Genes (31): AHSP, CCDC85C, DIPK1B, DNAAF5, FARS2, GMCL2, GRAMD4, HSF5, IRS2, LRRTM4, MEAK7, MYH15, NADK, NBPF4, NCLN, OR5H15, PIK3C2B, PLK5, PRKCZ, PYROXD1, RFPL3, RPH3AL, SCGN, SORCS2, SPDEF, SS18L1, SSTR4, STMN2, SYT8, TMCO2, TMEM26
Column: Table1.XLSX-Sheet1-UCSC_REFGENE_NAME
Caption: Click here for additional data file

Paper: PMC9218598
